Gene lists read by software from the paper's tables and supplementary files (Rummagene). Names were converted to human gene symbols, whatever the organism studied; row order is not kept.

Genes (14): BBS9 C12orf57 C2 C3 C4A C5 C6 C7 C9 NUCLEOLIN PLAC8 POLR3H SUPT20H TBL1XR1
Column: v1.xml-Table_2-Unnamed_12

Paper: PMC4102663
